Gene lists read by software from the paper's tables and supplementary files (Rummagene). Names were converted to human gene symbols, whatever the organism studied; row order is not kept.

Genes (9): GRIA3, HUWE1, KCNA1, KLHL23, NAIF1, NFE2L1, PCDHB14, PTPRC, TNKS
Column: 1471-2164-16-S5-S2.nxml--Occurring_gene
Caption: of different mutation genotypes, we separately analyzed the cases of up- and down-methylated genes. **2**  List of the identified driver mutations ordered by CHASM scorePTPRCTNKSGRIA3PCDHB14HUWE1NFE2L1NAIF1KLHL23KCNA1

Paper: PMC4460623
